Paper: PMC6208796
Gene lists read by software from the paper's tables and supplementary files (Rummagene). Names were converted to human gene symbols, whatever the organism studied; row order is not kept.

Column: ott-11-7471.nxml--Genes
Caption: Dalian, China. All samples were examined in triplicate. The primer sequences are listed in **Table 1**  Primer sequences for real-time PCRGAPDHCCNOTCF4PCNAETS1MCM2GADD45BE2F1E2F2BCL2L1WEE1
Genes (11): BCL2L1, CCNO, E2F1, E2F2, ETS1, GADD45B, GAPDH, MCM2, PCNA, TCF4, WEE1
